Paper: PMC3543716
Gene lists read by software from the paper's tables and supplementary files (Rummagene). Names were converted to human gene symbols, whatever the organism studied; row order is not kept.

Column: 1756-0500-5-632-S3.xls-Sheet1-cut-off_0_85
Caption: A full listing of the genes in each module is provided in Additional file **3**  Additional file 3List of genes in each module in the sheep skeletal muscle AC gene expression landscape  Click here for file
Genes (46): TMEM126A NDUFC2 UQCR11 UQCRFS1 NDUFB11 VDAC1 COX5A NDUFB9 COPS5 NDUFS8 PHPT1 NDUFB8 SLC25A4 NDUFA2 COX5B MPC1 ATP5PF ATP5PO ATP5PD NDUFB2 POPDC2 MPC2 NDUFS4 UQCRC1 GAMT ATP5F1B NDUFB10 COX7A1 SLC25A3 ATP5F1C ATP5F1D NDUFS2 ATP5MC2 SDHB FAM162A NDUFA13 EMC6 NDUFS7 NDUFB7 ECI2 MDH1 ATP5MC1 ATP5ME UQCRB COXFA4 NDUFB6

Column: 1756-0500-5-632-S3.xls-Sheet1-cut-off_0_85_2
Genes (35): RPS2 RPL37A RPS15 RPL13A RPL28 RPSA RPL19 RPLP2 RPS5 ZC3H10 RPL4 RPS11 RPS9 RPL22 RPL35 UQCRH RPS13 RPL24 RPL23 RPS27A FAU RPS17 RPL14 RPL18 RPL8 RACK1 RPS12 RPS7 RPS8 RPS20 RPS14 RPL18A RPS27 EEF1B2 RPS3

Column: 1756-0500-5-632-S3.xls-Sheet1-cut-off_0_85_4
Genes (12): MYOZ1 PGAM2 TNNT3 PYGM TNNT1 TMOD4 FHL1 ALDOA MYL2 ENO3 CKM FAF1

Column: 1756-0500-5-632-S3.xls-Sheet1-cut-off_0_80cut-off_0_80
Genes (12): PARL FGF2 SUZ12 PSMA3 SENP6 CPSF6 HDGFL3 PSMB4 NSD3 POLR2I BPTF PSMB3

Column: 1756-0500-5-632-S3.xls-Sheet1-cut-off_0_70cut-off_0_70
Genes (6): RPS13 RPL18A RPLP0 FMC1 RPL28 BTF3
